Gene lists read by software from the paper's tables and supplementary files (Rummagene). Names were converted to human gene symbols, whatever the organism studied; row order is not kept.

Genes (9): ESR1, PGR, PRL, STAT1, TNFRSF11A, TNFRSF11B, TNFRSF13B, TNFRSF18, TNFSF11
Column: 13058_2022_1522_MOESM1_ESM.docx-0-Additional_file_1_Table_S1_Correlations_between_Hormones_and_RANK_Pathway_Gene_Expression_in_Postmenopausal_Women_adjusted_for_age_and_BMIa; 13058_2022_1522_MOESM1_ESM.docx-2-Non-Dense_Volume; 13058_2022_Article_1522.nxml--Gene; 13058_2022_Article_1522.nxml--mRNA_gene_expression; 13058_2022_Article_1522.nxml--Unnamed_0
Caption: correlations between progesterone and OPG plasma gene expression (r = 0.65, p value < 0.000**1**)  Additional file 1. Table S1: Correlations between Hormones and RANK Pathway Gene Expression in Postmenopausal Women, adjusted for age and BMI. Table S2: Correlations between Circulating RANK, sRANKL, OPG Protein and Their Gene Expression Levels Among 82 Women with Dense Breasts. Table S3: Associations of Hormone, RANK Pathway Gene Expression with Non-Dense Volume and Dense Volume

Paper: PMC9008951
